Paper: PMC4079319
Gene lists read by software from the paper's tables and supplementary files (Rummagene). Names were converted to human gene symbols, whatever the organism studied; row order is not kept.

Column: ac500599r_si_002.xls-S3-Table_S4_RNA_post_transcriptional_modification_network
Caption: ac500599r_si_002.xls
Genes (71): AARS1, AKAP17A, ARL6IP4, BUD13, CDC40, CDC5L, CDK1, CDK13, CLK3, CPSF6, CSTF3, CTDP1, DDX20, DDX21, DDX39B, DDX41, DDX54, DICER1, EPB41, ESRP2, GEMIN5, HCFC1, HNRNPA1, HNRNPD, HNRNPK, HNRNPM, HNRNPU, HNRNPUL1, INTS12, INTS9, IVNS1ABP, KHDRBS1, KHSRP, MAP3K7, MAPK14, NCBP1, NOL8, NOLC1, NOP56, NOP58, NPM1, NUFIP1, PNN, POLR2A, PPIG, PRKRA, PRPF31, RBM15B, RBM39, RBM4, RBM6, RNPS1, RPL14, RSRC1, SCAF11, SETX, SF3A1, SFSWAP, SNRNP70, SNW1, SRPK1, SRPK2, SRSF11, SRSF2, SRSF4, SRSF6, SRSF7, SRSF9, SSB, TCERG1, WDR75

Column: ac500599r_si_002.xls-S4-Table_S5_Proteins_function_in_centrosomal_organization
Caption: ac500599r_si_002.xls
Genes (9): AKAP9, CHMP1A, CHMP2A, CHMP3, KIF23, NPM1, SKP2, TACC3, TOP2A

Column: ac500599r_si_002.xls-S5-Table_S3_Ubiquitin-proteosome_pathway
Caption: ac500599r_si_002.xls
Genes (32): AMFR, ANAPC2, BRCA1, DNAJB6, DNAJC2, DNAJC21, FZR1, HSPB1, HSPD1, NEDD4L, PSMB10, PSMD1, PSMD2, SACS, UBA1, UBE2E2, UBE2J1, UBE4B, USO1, USP1, USP10, USP13, USP14, USP20, USP24, USP34, USP42, USP47, USP5, USP7, USP8, VHL
